Gene lists read by software from the paper's tables and supplementary files (Rummagene). Names were converted to human gene symbols, whatever the organism studied; row order is not kept.

Genes (13): NUCLEOLIN, SUPT20H, C6, C9, PLAC8, TBL1XR1, C2, C7, BBS9, C4A, C3, C5, C12orf57
Column: 13756_2023_1230_MOESM1_ESM.docx-0-
Caption: items measuring physicians’ attitudes and behaviours, respectively towards antibiotic prescribing for URTI (Additional file **1**)  Additional file 1. Additional tables

Paper: PMC10057674
